Paper: PMC3759179
Gene lists read by software from the paper's tables and supplementary files (Rummagene). Names were converted to human gene symbols, whatever the organism studied; row order is not kept.

Column: cancers-03-02904.nxml--Ligand
Caption: activation upon antigen recognition. A more complete set of such molecules is described in **Table 3**  Surface inhibitory receptors expressed by TIL and counteracting strategiesCD80CD86PD-L1 / -L2HLA Class ICEACAM1HVEMHLA-EHLA-GLLT1CD72 / gp150
Genes (8): CD5, CTLA4, KIR2DS1, PDCD1, CD160, KLRB1, KLRD1, BTLA

Column: cancers-03-02904.nxml--Could_be_reversed_by
Genes (7): CD80, TNFRSF14, CEACAM1, HLA-E, HLA-G, CD86, CLEC2D
